Paper: PMC12534485
Gene lists read by software from the paper's tables and supplementary files (Rummagene). Names were converted to human gene symbols, whatever the organism studied; row order is not kept.

Column: 41398_2025_3643_MOESM1_ESM.docx-0-Unnamed_0
Genes (6): IL4, C4A, IL2, CRP, IL6, IL10
